Gene lists read by software from the paper's tables and supplementary files (Rummagene). Names were converted to human gene symbols, whatever the organism studied; row order is not kept.

Genes (15): CTCF, MED1, MED12, NANOG, NIPBL, POLR2A, RAD21, RBBP5, RNF2, SMC1A, SMC3, SOX2, SUZ12, TCF3, WDR5
Column: supp_gkt884_nar-01691-x-2013-File008.pdf-3-Unnamed_22
Caption: Supplementary Data

Paper: PMC3874197
